Paper: PMC7372709
Source: Rummagene, which extracts columns of genes from supplementary tables. Genes are given as human symbols even where the study used another organism, and not in the table's order.

Column: v1.xml-Table_1-ABC_transporter
Genes (5): ABCB1 ABCC1 ABCG2 ABCG5 ABCG8
